Source: Rummagene, which extracts columns of genes from supplementary tables. Genes are given as human symbols even where the study used another organism, and not in the table's order.

Genes (20): TBX3, MYCN, STAT3, SMAD1, ZFX, SOX17, CTCF, TCF3, EP300, NR5A2, FOXA2, SUZ12, PRDM14, KLF4, MYC, SOX2, E2F1, NANOG, ESRRB, POU5F1
Column: supp_gkv370_nar-02176-x-2014-File018.xlsx-Datasets_accession-Factor
Caption: SUPPLEMENTARY DATA

Paper: PMC4446430
